Gene lists read by software from the paper's tables and supplementary files (Rummagene). Names were converted to human gene symbols, whatever the organism studied; row order is not kept.

Genes (7): SLC7A11 ACSF2 SOCS1 EIF2AK4 AIFM2 MYB GPX4
Column: fonc-12-930654.nxml--ID
Caption: AIC value, which led to seven ferroptosis-related gene signatures for the prediction of prognosis (**Table 2**)  Seven ferroptosis-related messenger RNAs(mRNAs) detected using multivariable Cox regression analysisACSF2SOCS1MYBSLC7A11GPX4AIFM2EIF2AK4

Paper: PMC9406152
